Gene lists read by software from the paper's tables and supplementary files (Rummagene). Names were converted to human gene symbols, whatever the organism studied; row order is not kept.

Genes (8): CMIP, GLIS3, KCNK16, MAEA, PEPD, PSMD6, WWOX, ZFAND3
Column: v1.xml-Table_1-Nearby_gene

Paper: PMC3582398
